Source: Rummagene, which extracts columns of genes from supplementary tables. Genes are given as human symbols even where the study used another organism, and not in the table's order.

Genes (374): THSD7A LYPD6B CD74 SYT1 EXTL1 MMP3 CD200 PYCR1 MSRB3 BEST1 NUAK2 LEF1 AOX1 CEACAM1 DNMBP PLA2G2F AFAP1L2 DOC2B CLSTN2 ATP8A2 FREM2 PNLIPRP2 FOXA2 DNAH7 DENND2A PTCH2 MIXL1 SNN GFPT2 MYO19 TWIST1 TRPC6 KRT35 YPEL1 MAP6 HEBP2 DAGLB MSRB2 PPARG INHBB CYP2C18 STING1 SHISA4 MGP BPIFB1 CEP112 GPM6B MERTK TAFA5 SLC41A1 RBM20 MAP7D2 EXT1 PTPRO SLC14A1 WASF1 IL11 CSF3 CSRNP3 SPOCK2 XDH TESC NR2F1 GNAI1 BEX4 CDC42EP3 MEP1B PLGRKT CLDN15 DKK2 ASPG GABRA4 ZNF184 SOX11 BMP2 MYO18B FBXO10 A1CF APOL6 ITPK1 HNF4A RGS17 WDR49 UNC5D IL1R1 GUCY1A2 TNFRSF14 PCDHGA9 MMP8 PYGO1 CADM4 PDZRN3 NLGN2 MUSK AHI1 IL22RA1 FAXC TUBB4A MELTF TMEM171 NRXN1 PCDHB14 ATP10A WIF1 GLUL COL23A1 ADAM12 PTGS2 EDN3 GPC1 DACH2 TGFB3 PEG3 ADGRD1 PRKCQ PGF MAPK4 LRGUK ITPKA SGMS2 CTHRC1 TRNP1 KCNJ2 PPARGC1B ETV5 DACH1 KIF1A PHLDB2 GPC2 SERPINE2 INPP5J FHOD3 ALX3 CHRNB1 SIX4 ADAMTS17 IL6 SCN4B SEZ6L SMPX VIM TMCO4 TANC2 FOCAD ROBO1 OAS3 PEX5L ABCC2 PDE3B ESYT3 IRF8 EXPH5 NLRP6 PCDHB3 DKK3 HLA-DMA COL9A1 GPR84 DSC3 SOX14 CHST11 ZNRF3 NGF ALDH1B1 DEXI SLC41A2 TSPAN5 IL23A ARRB1 NDRG4 JAKMIP3 DNAJC12 KBTBD11 VANGL2 NKD1 MSANTD3 FRMD5 ANO9 ARHGEF26 TENM4 MTMR11 ZC3H12D TNC STC1 LGR5 APCDD1 DIO2 TBC1D30 CDH3 CLXN PRR16 SERPINI1 TCEAL1 PDP1 GEM SEMA3A CD7 BAMBI MUC6 PAK3 MYO7B RHBG PID1 TMOD2 NANOS1 ARMCX1 SLC7A8 PGM2L1 THBS2 TRPV3 PGBD5 SLC1A7 BMP7 MYOM1 CLN6 MEIS2 SHLD1 CRYAB RAMP3 PDGFRL STXBP4 LYPD6 CD8A ADCY2 CCDC136 KLHL8 PEA15 SVOPL SLC13A1 PODN C3orf70 TMEM151B VNN1 WNT16 DNAH17 ANKFN1 VIL1 WNT10A RNF144B MARK1 PLAU CXXC5 PDE8B RBM11 CADPS KIF3C VDR PKD2L1 CHIC2 PTN CD1D PROX1 ZNF423 BTNL2 WNT6 PSD4 RASD2 CIITA CYB5R2 MEX3A TRPV1 CDK14 COL12A1 TLX2 RNF149 KLHL14 PI15 KIF5C ABCA1 GUCY2C SAT2 SLC18A1 SLC25A4 GBX2 NADSYN1 FRMD6 TCF4 BATF2 MMP13 DUSP15 AMOTL1 C9orf152 S1PR1 TGM7 LRRC66 ATP1A2 BEAN1 SLC19A3 DAPL1 RGCC CDH13 WNT7A ZNF35 MAGED1 BEND5 TTC39C RCAN2 F13A1 DBN1 ISM1 MTSS2 PNLIPRP1 ARHGAP23 PLAGL1 SDK2 ZNF365 SLC16A10 IFT57 EHHADH STK36 LTBP1 FGF3 TAFA2 ARHGAP27 PCDHB6 MYL7 RPS6KL1 DCUN1D4 SPATS1 ERBB3 TCEAL9 CLDN6 SBSPON UCHL1 IL17RB SEMA3E RAB9B GPR153 UGT1A6 CEP170 RORB ZFTA AVPR1A ENTPD3 LIMCH1 PCDH7 TFAP2B TM4SF5 MAPK8IP1 STX11 SLC44A5 HLA-A CHRND MRGPRX1 ZC4H2 ADCY1 GPT2 ADAMTS16 IRF1 HYDIN NPTX1 GSTM3 PCDH19 COL9A3 AK1 SMOC2 ACSL6 SOX18 DAPK2 TRIB2 CPT1C GPR37 DTNA SYT11 FAM89A KIF26B TMEM237 PCDHB11 ENTREP1 NR1I2 C1orf116 SLC30A2 SLC38A4 ACOT11
Column: mmc2.xlsx-Table_S1-BCL9_9L-KO_signature
Caption: 215 (71%) down-regulated and 66 (84%) up-regulated genes were contained in the PETACC-3 dataset (**Table S1**)  Table S1BCL9/9L-KO signature components. Corresponding probe sets for Affymetrix HG U133 Plus 2.0 datasets and probe sets for the PETACC3 dataset are shown. Genes marked in red are comprised within the individual gene sets in Fig. 2 and were used for the outcome analysis in Fig. S3B

Paper: PMC4703711
